Paper: PMC3203605
Gene lists read by software from the paper's tables and supplementary files (Rummagene). Names were converted to human gene symbols, whatever the organism studied; row order is not kept.

Column: supp_gkr593_nar-01122-n-2011-File011.xls-Supp_Table_4-gene_1
Caption: Supplementary Data
Genes (150): SDHA, RPL27, RPL6, TRIM24, HLA-B, RPL31, RPS29, HLA-DRB1, DIPK1A, RPL30, RPS24, MT1G, RPL34, RPS27, USP6, TSR1, RPS21, MT2A, RPLP0, ANXA2, RPL37, RPL18, HSPD1, RPL17, IFITM2, FOLR1, RPS10, RPS8, CENPF, RPS15, MT1E, RPS5, RPLP2, CCNB2, RPS4X, SULT1A1, IFI44L, GOLGA8A, RAN, HLA-DQA1, HMGN2, MT1X, ZNF611, PDE4C, HLA-A, CHRNA4, RPL23A, SPG21, RPL13, USP34, PI4KA, RPS13, HNRNPA1, RRM2, H2BC9, AKR1C1, HAUS2, RPL24, S100A11, EIF3H, PSMB9, TPT1, S100A8, SLC35E1, PNN, NSUN5, RPL10, HLA-DRA, RPS17, RPL22, MT1HL1, PCLAF, EEF1A1, HLA-E, BUB1B, HLA-DPB1, DIP2A, TOP2A, RPL13A, HLA-DMB, PAIP1, FBXW12, RPL4, RAB6A, ZNF160, RPS20, GGT1, LILRA6, ALMS1, COX7B, KLHL24, SULT1A2, RPL32, RPL28, MT1H, RPS2, AKAP13, GSTM2, UQCRQ, DBT, RACK1, PRR11, IFITM3, PGF, H2BC12L, GLUD1, RPL9, RPL10A, RIOK3, IFITM1, RPS11, CD74, ATP8B1, ARL4C, LRRFIP1, FGFR1, RPL5, RPL35, ZNF395, PTMA, TARP, RPL7, TUBB3, RPL41, HLA-F, RPS16, SRSF2, RPL3, RPLP1, RPS23, RPS6, HMGB1, HUWE1, RPL37A, RPL12, H2BC5, HDGF, TAOK1, HLA-G, PRDX2, ZC3H7B, FTH1, GAPDH, IGL, HLA-DPA1, TUBA1B, RPL38, RPS15A, PABPC3, SKP2

Column: supp_gkr593_nar-01122-n-2011-File011.xls-Supp_Table_4-gene_2
Caption: Supplementary Data
Genes (143): H2BC12L, RPS29, RPS13, TUBB4B, HLA-DQB1, PABPC1, CCT2, EOLA1, RPS15, RPL35A, RPS9, UBA52, RPS10, RPL27, RPS5, RPS12, RPL27A, RPL31, RPS23, PGF, TSR1, MT1HL1, ALMS1, ATP8B1, RPL38, POLR1B, RPS3, PSMB8, H2BC9, HLA-DRA, PDE4C, PRR11, RPS27, AKR1C2, HLA-B, RPL18, RPS11, RPL3, RNPEP, SULT1A2, AKAP13, RPL32, SUMO2, ALPI, RPL37A, GLUD2, TPSB2, HLA-F, ZC3H7B, RPS20, USP34, CD74, PCLAF, MT1H, RPS2, RPL7A, RPS14, ZNF160, RIOK3, TUBA1C, RPS16, RPL15, TRMT5, NDUFA2, HLA-DMA, FBXW12, RPL37, EIF3E, RPS19, GSTM1, RPL9, MT2A, RPL22, POMZP3, HMGB1, EEF1A1, MT1G, RPS15A, NUSAP1, RPL12, NBPF10, RPS8, IFITM3, GAPDH, H2AC6, ARL4C, HLA-DRB1, IFI44, KLHL24, TAOK1, LILRB3, HLA-DPA1, HBB, RPL17, RPS6, RPLP0, H2BC12, RPL13, DIPK1A, MT1E, ZNF611, RPL5, HLA-A, MT1F, DIP2A, RPL10, RPL36A, RPL30, SRSF2, KIF2C, RPS21, RPL39, FGFR1, SLC35E1, DLGAP5, RPS17, RPS28, RPS4X, HAUS2, GGTLC1, RPL41, RPL10A, CRYBB3, RPS24, RPL7, TYMS, TRIM24, EEF1B2, NACA, TPT1, DBT, RPL4, HLA-G, MCAM, ZWINT, RPL13A, SPG21, S100A9, PDCD6, ZNF395, GOLGA8A, ASPM, IFITM1

Column: supp_gkr593_nar-01122-n-2011-File011.xls-Supp_Table_4-gene
Caption: Supplementary Data
Genes (203): S100A8, TUBB4B, RRM2, RPL27A, ZNF395, RPS14, RPL5, RPL27, RPL17, H2BC12, HBB, UBA52, PDCD6, RPL15, LILRA6, PRR11, PSMB8, GGTLC1, ARL4C, RPL12, MT1H, HDGF, LRRFIP1, FBXW12, POMZP3, PABPC3, PSMB9, RPL22, RPL37, RPL39, HLA-A, CCT2, NDUFA2, RPLP0, ZC3H7B, RPS4X, AKR1C2, ZNF611, RPS9, ASPM, RPS17, HLA-E, IFITM2, RPL13A, MT2A, EEF1B2, RIOK3, BUB1B, RPS21, RPL35A, HLA-DPB1, HLA-DQA1, RACK1, IFI44L, CRYBB3, POLR1B, FGFR1, UQCRQ, RPS15, MT1HL1, GOLGA8A, TRIM24, PTMA, GLUD1, DLGAP5, RPL28, RPL3, EIF3E, CD74, HLA-DPA1, RPS28, H2BC9, HLA-DRA, RPS3, RPL35, GSTM1, TOP2A, HLA-F, TUBA1B, RAN, HNRNPA1, PNN, NSUN5, CCNB2, RPS24, NUSAP1, RNPEP, RPL10, RPL9, HUWE1, HLA-DQB1, GGT1, S100A11, RPL36A, TUBB3, RPLP2, SLC35E1, TPSB2, HSPD1, SULT1A2, PDE4C, USP34, GLUD2, RPL30, RPL18, RPS2, LILRB3, GSTM2, RPS5, RPL38, HMGN2, RPS19, IFITM1, TUBA1C, TYMS, PABPC1, DIPK1A, HAUS2, TSR1, RPS10, RPS27, MT1X, FOLR1, TPT1, RPS15A, RPS20, RPS12, SULT1A1, EEF1A1, AKAP13, HMGB1, RPL10A, PCLAF, ANXA2, RPL6, TRMT5, EIF3H, PRDX2, KLHL24, RPL23A, RPS6, RPS23, USP6, RPL7A, ZWINT, TAOK1, RPS13, ALMS1, RPL37A, GAPDH, RPS29, PAIP1, IFITM3, SUMO2, MT1E, RPS8, NBPF10, H2AC6, AKR1C1, H2BC12L, EOLA1, HLA-DMA, IFI44, ALPI, FTH1, NACA, MT1F, SDHA, MCAM, DIP2A, SPG21, RPS11, RPLP1, HLA-DRB1, RAB6A, HLA-DMB, S100A9, ATP8B1, RPS16, KIF2C, RPL31, IGL, RPL32, SKP2, CENPF, HLA-G, H2BC5, CHRNA4, RPL41, TARP, RPL34, ZNF160, RPL7, MT1G, RPL24, COX7B, SRSF2, HLA-B, PI4KA, RPL13, PGF, DBT, RPL4

Column: supp_gkr593_nar-01122-n-2011-File011.xls-Supp_Table_5-Unnamed_0
Caption: Supplementary Data
Genes (7): ZWINT, FN1, NUSAP1, PCLAF, RRM2, ASPM, KIF2C

Column: supp_gkr593_nar-01122-n-2011-File011.xls-Supp_Table_5-Unnamed_1
Caption: Supplementary Data
Genes (6): ZWINT, RRM2, BUB1B, PCLAF, KIF2C, ASPM
